Gene lists read by software from the paper's tables and supplementary files (Rummagene). Names were converted to human gene symbols, whatever the organism studied; row order is not kept.

Genes (5): MMP14 TIMP3 MMP2 TIMP1 MMP9
Column: ccid-5-033.nxml--Unnamed_0
Caption: Expression analysis was successful in all skin biopsies. qRT-PCR data concerning MMPs and TIMPs (**Table 2**)  Relative gene expression values (MMPs and their inhibitors) before and after 45 days of topical application of a combination product containing nicotinamide, retinol, and 7-dehydrocholesterol in 16 patients with inflammatory acne on their backMMP-1MMP-2MMP-9MMP-14TGF-βTIMP-1TIMP-2TIMP-3

Paper: PMC3295614
